Paper: PMC12757544
Source: Rummagene, which extracts columns of genes from supplementary tables. Genes are given as human symbols even where the study used another organism, and not in the table's order.

Column: mmc1.docx-1-Gene; mmc1.docx-2-Gene_name; mmc1.docx-4-Gene
Genes (6): ACSL1 ACSL4 DGAT1 DGAT2 LPIN2 PNPLA3
